Source: Rummagene, which extracts columns of genes from supplementary tables. Genes are given as human symbols even where the study used another organism, and not in the table's order.

Genes (1140): FBXW4, MND1, AFG2B, TMEM132A, MBOAT2, ZBTB4, PAX9, CDCP1, RPS18, DCAF10, HMGN4, ATF6B, SBF1, PRR3, SLC2A8, ANKRD12, RIGI, TRIM58, MAPK12, CDPF1, SLC44A2, PIK3R2, PLEKHO1, ALDH1A3, PARD6G, GABRQ, CTNS, FOXG1, MAGEA6, ARSA, CEBPB, OPTN, RGL2, IFI35, GMDS, SERGEF, MIMS1, MASTL, IDH3G, NEU1, TAF11, PLPPR2, PPP1R2, CLTCL1, FDFT1, MXI1, TRIM26, RFC4, DUSP16, ARID5A, BRD2, SLC16A2, MYBL1, SLC25A4, COL6A2, AP1B1, PANK3, CTSF, NDUFV2, LHFPL2, SLC39A14, MAPK3, B4GALT1, DSCC1, GPAT4, FAM169A, PPP2R3A, TAB1, MRPL14, STAMBP, POLR2F, FHL1, GMPPB, HELZ2, SLC20A2, RELB, TUSC3, GRHPR, RAB40B, PAQR7, MVD, ADORA2B, MRPL2, TULP3, TNK2, IFIT2, ZDHHC8, MCM10, SERPINE2, PKP4, ASPHD1, ABHD8, DNAL4, SNTA1, PI4K2A, PRUNE1, SPHK1, GGA1, ZHX3, SMARCA2, NSD1, ABCD3, PSMG4, FOXJ2, MATN3, RPS6KA1, YES1, RNF8, TTL, FN1, SOX9, PCYT2, UBQLN1, KLHL22, NCBP2AS2, MMUT, SMIM29, CDH4, SYNGAP1, LEMD2, UBR2, PEX26, IGF2R, MAP1LC3A, CYB5R3, AMDHD2, UBXN7, TPMT, ATF4, SEMA5A, SAMD5, MFSD12, MICAL3, OBSL1, ZNF675, ID3, TAF8, SLC43A3, HAGH, DLC1, TTC38, KCTD20, IFIT3, NFYA, BOK, C1orf21, MICB, ADAM19, APOL1, MYORG, TUFT1, HMOX1, AK4, RANBP9, RAB26, ATP11B, RNF185, CCND3, CEP78, ZNF451, TOP3B, MXRA7, PARP10, YIPF3, PLEKHG3, USP54, ST3GAL3, SSX2IP, SAMHD1, GUCD1, PPIP5K1, ABCF1, GOLM2, NRIP1, MPV17L2, CTDSPL, BORCS8, ALKBH5, HLA-C, NUDT2, NRN1, NDUFB6, PIGO, FBLN2, C1QL1, POLDIP3, OSGIN2, PPP3CC, DIPK1A, SPG11, PIH1D1, NPM3, ZNF700, ING5, ZNF827, GINS4, HMGCR, TP53BP1, IFI27, ESS2, BCL7A, PDK2, KLF6, GRK6, B3GNT5, METTL4, BCORL1, RIOK1, RAD54L, PPIL1, RGS10, NIPAL3, ZSCAN26, TRIM59, SH3BP1, B4GALT4, DDX3Y, AXIN1, TTC14, PHGDH, SMAD1, BAK1, PDIA3, TDRD7, ZCCHC7, SFRP1, GABBR1, DHX58, ALG12, SNAP29, SYT14, TMEM14B, FAM50B, EPB41L3, SNX25, HOXB3, EVA1B, MLF2, MYH9, KIF24, CENPM, TFPI2, ARHGEF19, ERBIN, AFG3L2, SLC6A15, UBAP2, THEMIS2, KCTD17, TEAD3, IL15RA, AGTPBP1, KLC2, CUL7, KIF13B, DHRS11, AMOT, TESK1, SNX30, HES4, SIM2, EMILIN2, GMNN, CADM4, JMY, GBA2, POLR3H, TLN2, STOML2, UBXN2B, VAPA, CCDC106, LAP3, C6orf62, CCDC167, DLG5, CENPQ, ZNF76, FUCA1, MICA, PEX39, ATPAF1, SOX17, KLF4, TBC1D10A, IFNGR1, SMARCA4, BAIAP2, VPS39, MRPL43, LRP12, MCUR1, SMIM19, SLC6A8, ZNF217, SLC2A6, CRELD1, EFNA5, SNRPC, IFITM1, WDSUB1, ZNF184, WRNIP1, CBY1, PNRC1, ICAM1, SGSM3, HOXB2, SH2D5, BICC1, PLXNB2, NR2C2AP, BDH1, FZD1, MORN4, BID, DCTN3, PIM2, SRPK1, RAB12, NELFE, FKBP4, LIFR, C1QL4, TMEM63A, DDAH2, ZNF514, MYO18A, CHFR, JARID2, PIERCE1, LHPP, CDC37L1, TOM1, H2AC6, KLC3, SPARC, KIF13A, LRATD2, TAP2, CMTR1, CMC4, PER1, NRSN2, TFDP2, STK38, ISCA1, AHR, TENT5B, ITGB1, RNF157, SLC26A11, SCD, GATA2, BAHCC1, DAXX, MED11, ZNF91, RAB15, FANCE, RAP1GAP2, OASL, UAP1L1, ZER1, BLVRA, CDC5L, ZBTB9, FOXP4, STPG1, GNL1, KLHDC3, ITPKB, RHOD, SLC25A20, SLF2, CXCL8, DBNDD1, ACSS3, FN3K, MFHAS1, GRAMD2B, ZKSCAN8, SLC1A4, ZNF32, SPIN1, FHOD3, GALT, CD274, DNER, SMU1, FILIP1L, HERPUD1, RPS6KA2, TJP2, KDM5B, NMNAT1, ZNF655, ZNF653, ATP6V1E1, ALG14, TMEM8B, AARS2, LRCH3, PASK, POLB, MED20, ZBTB12, NFX1, SPRED2, OTUD1, CRELD2, QPCTL, F3, ACADS, PANX1, SUSD5, HDHD3, EFNA1, DHX16, DCAF12, PDLIM1, MYL9, CILK1, CUL9, DHTKD1, FAM20C, LIF, BRPF3, RNF215, PPIF, MOB3C, ZNF624, MTFP1, MCCC1, INPP5J, RNF182, ABHD3, SERINC5, MOK, AVPI1, GDI1, PGPEP1, PDCD4, TNFRSF21, PDE4DIP, GKAP1, POMT1, TM7SF2, PPT2, PSAT1, WBP1L, APTX, ZNF358, CXCL1, RPL7L1, CTXN1, OCEL1, COL12A1, HIRA, CDIP1, SAP130, WWC1, BICRAL, SRF, MPDZ, LRRC8E, XKR8, EXOC3, PPP1R13L, PLGRKT, ROGDI, DDX39B, SETD6, STAP2, WNK4, TOX2, WDR24, ARID5B, TRHDE, HOXB9, ETNK2, APEH, MICALL1, MRC2, MFAP2, SMAP2, MAPK8IP1, PIANP, HOMER1, RNASEH2B, JMJD8, WDR46, ZSCAN9, AKT2, PXMP2, ZNF414, CPT1C, PARD3, PSG4, WNT7B, DGCR2, LSM2, CD2AP, HIVEP2, VCPIP1, DDR1, TP53, CLIC1, PRKACA, RAB11FIP1, REEP2, THOC5, ZNF771, RFXAP, SGPL1, DEPDC7, CCDC117, ATXN10, VARS1, BEND7, CRAT, NCAPH2, KDM1B, RBPMS, FARP1, HPS4, ING4, LGALS3BP, SLC7A5, TMEM63B, MRTFA, HSCB, PHF1, DSP, PPARD, CHPF, MDC1, GJC1, IKBKB, RING1, LAGE3, PHF10, CSNK2B, MLF1, XBP1, NFKBIE, PPP1R3B, ZNF205, IRS1, BASP1, SLC25A10, IGSF8, ZFAND3, MESP1, ZFP90, MAP3K1, ELOVL6, SLC25A42, SREBF2, FOXD1, NR2F6, DHCR24, TUBGCP6, EMC2, C8orf82, SCARA3, NIPSNAP1, OSMR, CALHM2, PLEK2, GPANK1, MAP4K4, ASB1, SMAP1, KIAA1586, ASB13, DSG2, SLC25A17, CKB, GTF2H4, LDLR, RALBP1, MB21D2, GRAMD1B, SLC68A1, DNAJC9, PDPN, KAT6A, SDC2, IDI1, SOD2, TRIM39, DENND2A, TMOD2, FBXW9, DNAJB11, TUBGCP4, MALT1, SORT1, MYL12A, KIFBP, PAK3, BTBD9, NGF, AP2M1, TRPV2, MIER3, RPS10, ITGB8, IFI27L1, ABCD1, SLC35B3, IL11, ANO8, CHMP1B, TOPORS, SPNS2, TAP1, TRIM14, CHRNB1, HEBP2, MLLT3, SLC16A5, RUBCN, CLDN11, ARL4D, SHB, PALM, ATAT1, PHYH, AP3M2, TMEM47, SIRT1, TYSND1, FZD2, PIGX, THAP4, MRPS18A, GCAT, NEXN, ENO2, PIM1, MFSD6, TAGLN, SLC39A6, PTPN13, AHDC1, PRRC2A, TDP2, MICAL2, ESCO2, ADAMTSL1, ARVCF, LITAF, NRARP, DSEL, SCARF2, SEC11C, L3MBTL2, PTGFRN, HERC5, C3orf18, GNB4, HOXB4, ZNF395, MMP15, ENHO, SNN, RGP1, ZSWIM8, CUTA, MTMR3, ATP6V0B, LY6G5B, VARS2, GMPR, ZFPM2, TEF, MSMO1, ABHD16A, MET, MTFR1, LURAP1L, VEGFA, WNT5B, HAT1, LOXL1, TCF20, LIMA1, BTN2A1, ZSCAN29, HINT2, CXADR, METRNL, NF2, KLHDC8B, PFKFB3, POLR1E, MTMR4, CTSH, FBXL16, FAM171A2, TAPBP, NEDD9, APBB1IP, SPINK6, TWIST2, IL1RAP, GLRB, ARHGEF4, E2F3, OPHN1, ACSF2, NINJ1, PPP2R5D, MAN1A1, BAG6, ABHD6, WDR76, DKK3, FUZ, LDLRAP1, DTNBP1, FBH1, PXDN, TBX3, PERP, MARCHF1, FBN1, TEX2, VPS52, ASAH1, ABTB1, KYAT1, MMP14, MINDY3, POMK, WTIP, CEP76, PDCD10, BTN2A2, KIFC1, MTAP, EHMT2, EFEMP2, NID1, HSBP1L1, RIPK2, SLC37A4, ERAP2, OXCT1, TCF19, PBX2, PANK4, KCNK6, NCOA6, MTSS2, TES, DHFR, ZBTB22, LY6K, ZCCHC24, TGFB1I1, SHROOM1, GLDC, NDST2, RASAL3, HOOK2, GTPBP2, FZD8, DNAJC6, DHRS1, ZNF580, ZNF639, TMEM80, DDX60, TWIST1, MRPS10, HDAC10, TTBK2, ZBTB5, PSTPIP2, ABCF3, STARD10, BAMBI, CC2D1A, UBE2V2, HIGD2A, MIEN1, EXTL3, TBCC, PRMT6, CDC42EP1, UQCR10, ETS2, NOG, PTPN2, PI4KA, DYRK1B, MARVELD1, ATP13A3, ZRANB1, MPST, SYCE2, DYNLRB1, AGPAT1, XPO5, TUBB2A, MPP2, C6orf132, SLC25A29, NLGN2, SDF2L1, NREP, OCLN, EP300, IFIT1, KIF7, C21orf91, SERF2, FAM219A, ZNF318, ULK2, RPS4Y1, CDC14B, TBC1D22B, PCDHGC3, LZTS3, NFKB2, TFAP2A, SNX18, PICK1, TRIM2, LAPTM4B, BCL2L13, TP53I11, SOWAHC, PELI3, GYPC, PSIP1, GNE, SEH1L, GREB1L, TRMU, TPST2, CNNM4, SLC25A1, CPNE3, ADAMTS12, FXR2, NOL7, HEXD, MTCH1, PPP1R18, BMPR1A, BEX1, C6orf89, SKIC2, ANXA6, MOCS1, CDKN2A, SELENOM, TAF5, ELOVL2, NRBP2, SIDT2, DNAJB12, POLR1C, EEIG1, LIMCH1, MYBL2, A4GALT, PIK3CD, PGBD1, TMEM222, TTC32, HACD1, PMM1, ADGRG6, HSPA5, PLXNA1, TERT, GSTT1, ZNF532, IL1B, TANC2, NIPSNAP3A, ASIC1, EXOSC4, EIF5A2, DVL1, STC2, HSD3B7, UBTD1, DNAJC15, NRM, DDIT3, OCRL, DCTN6, EPC1, THAP7, HLA-B, DNM1, DCAKD, ZNF354A, TMEM9, AFAP1L1, EIF4EBP2, SIGMAR1, CHRDL1, RAC3, PRICKLE1, PDLIM4, HGSNAT, CARMIL1, ITM2C, CDKN2B, CHMP5, IER3, CEBPD, BYSL, SLC39A7, AUNIP, PPP1R11, ATOSB, NEDD4L, MXD4, CENPH, PXMP4, CEMIP2, ACAT2, SMARCB1, MPP7, DGCR6L, JUND, PIK3CA, HAND2, CDYL, GAS6, RTF1, PABPC1L, SEMA7A, ISG15, RRP36, DCBLD2, ZNF724, SAT2, FECH, TRIM7, PTGR1, PRSS12, SECISBP2L, IGSF3, SYVN1, SMCHD1, FKBPL, RXRB, ABCC10, C22orf39, C22orf23, MINK1, HMGXB4, SQLE, SNAI2, AGBL5, DNPH1, NDUFA6, TPBG, HLA-A, PCK2, MFN1, MELK, SLC35B2, ELL2, APBB1, SSR1, GTPBP1, FRMD5, PRDX2, TSPAN33, SMOC1, C6orf136, ZFHX4, PAGE5, HLA-F, PPP6R2, RPS19BP1, FBXL5, TMEM87A, DEK, CCDC134, BTN3A1, CLGN, MATN2, CNIH2, ARL15, DNAJB5, ILRUN, TPD52, SLC35F3, MLPH, NECAB3, KCTD11, LAYN, CPLANE1, MAD2L1BP, CNN2, ARFGAP3, ANKRD13A, DHCR7, SLC2A1, RBX1, DVL3, BAG1, GABARAPL1, MAPK14, PTK7, PARP8, SESTD1, ADGRE5, HINFP, ECHDC2, NDC80, ZNF544, FAT1, RMI1, HTRA1, NME3, KLC4, FAM76A, BLTP3A, CCHCR1, IGFLR1, PPP3CB, MMP24OS, MACF1, NKX3-1, DOLPP1, IFIT5, ZFAND2B, PLIN2, STXBP2, TP53I13, TJAP1, STK25, SLC30A4, NUP153, CALR, IL32, CNPY3, CD24, LIN7B, TUBB, GREM1, KIF3C, GRINA, CCL2, CHST3, PARP9, ZXDC, AK5, PLAA, SENP2, IFI44, MAST3, TRIM27, CLMP, PALLD, UBAP1, DCDC2, ROBO1, TNC, PFDN6, ZDHHC12, GBP1, PRAF2, MARK4, CCDC28B, FAM8A1, TIFA, KIRREL3, HMGCS1, FOXO4, ZNF251, UNC13B, PJA1, TIPARP, DSE, C6orf47, IL1A, RIPK1, CEP192, MAP6D1, PLEKHA2, TXN2, RCL1, FNDC10, DYNC2H1, SATB1, SPAG1, MANF, HOOK3, LZTR1, HRCT1, FRMD3, ATG4B, BNC1, SLC15A3, MEA1, ATP5IF1, TMEM14C, SYDE1, CYLD, PDLIM2, LIMS2, ANKRD54, FRAT2, NFKBIL1, PLXNA3, RPP25L, LZTFL1, SFMBT1, CARD10, GOLGA7, SQSTM1, PARD6A, SELENOO, ZNF74, PID1, TIRAP, CAP2, RBPMS2, FAM174A, DHX32, SOCS6, RAB36, EMB, TMEM62, INAFM1, MRPS18B
Column: pbio.3000557.s016.xlsx-Fig_3B_VENN_genes-Unnamed_8
Caption: *P < 0.05, **P < 0.01, ***P < 0.001, ****P < 0.0001. See also **S3 Fig**  Data underlying Fig 3B, 3C, 3D, 3E, 3G and S4A, S4B, S4C, S4F Fig.(XLSX)  Click here for additional data file

Genes (720): FSTL1, CAV1, TCN2, ME1, PCOLCE2, DOCK4, C1orf56, COL5A2, LACTB2, TXNRD2, ADAM15, SORBS2, TFPI, MYCT1, RUNDC3B, SLC35E3, PIK3CG, IGFBP6, RCN1, UQCRFS1, NME7, CARD8, DARS2, SWAP70, EPDR1, RELL1, KCTD12, TIE1, QTMAN, L3MBTL3, KRT15, TRIAP1, ZMYND8, TIGAR, ULBP3, CD40, SH3BP5, KCNJ2, C11orf91, NLRP1, ANPEP, TEK, NR2F1, LAMA3, PLEKHA6, ZNF438, NOL4L, CPPED1, PCF11, DDB2, PEAR1, SERPINB2, TBC1D5, IGF2BP1, BCHE, MEST, GDF15, LRRC20, ICA1, GSPT2, INPP1, RTN4RL2, NUDT11, MBNL1, APLP1, PECAM1, ACOT2, PLK3, FAT4, RRS1, TCEAL1, KLHL4, BORA, CSAG1, BCAS3, SULT1B1, MLLT11, ABI3, PLTP, KCNN2, FSCN1, XYLT1, SCRN3, WWTR1, HACL1, TNFRSF10A, FAM107B, HSPA4L, LRATD1, STAB1, AADAC, COPZ2, TFB2M, SDCCAG8, RILP, HAVCR1, COL27A1, GIMAP1, CABLES1, LPCAT2, MORF4L2, GSDMC, CYB5A, MAP3K7CL, SEMA3F, BAX, MAGEA3, PCDH10, CLU, MANEA, DISP2, XPC, REPIN1, SNRK, TTLL5, PCBD2, ETNK1, APH1B, SFR1, CPNE7, NXT2, HECW2, ME3, LMO2, LMO7, LMNA, BKGD, SYNJ2, CTSC, PLEKHG4, LAMA4, MMP2, OCIAD2, IGF1R, ASB9, MDM2, PAPSS2, UTRN, PIR, TMEM54, BTG2, PRKCA, CRYBB1, MAGEA1, ATP6V0E2, BMP6, HMGN3, PKIG, TOX, PSPH, GJA1, MARCHF4, UGDH, NBEAL2, AKR1B1, PTPRH, ZNF215, PYROXD1, ETV1, HCLS1, C1orf115, STYK1, DHFR2, CHCHD10, FNDC4, PIP4K2C, DLX1, ARHGAP4, MAGEB2, FTL, PDGFRL, HSD17B12, SOX7, CDYL2, KIAA1549L, SYNJ2BP, CD109, COL8A1, FERMT1, OSGIN1, MDK, ITGBL1, LAMA5, PROCR, MTUS1, TIAM1, SPATS2, MERTK, SCARF1, UVSSA, NOS3, TRIM22, FOXO1, BBS10, S100A10, JAM3, TMEM164, ATP5MC3, LTBP4, HSPA12B, KIAA0586, ADD2, LRRC49, TSPAN1, LAPTM5, GALNT13, PLEC, RAB3GAP1, CPA4, NOP58, TBC1D4, GSE1, FBXO22, RECQL, SKAP2, ATG4A, GLB1, LRRC71, SNCG, RGS5, FKBP7, ARHGAP23, MLKL, NEGR1, ACSL4, PLEKHF1, SAMD9L, CST3, KCTD15, ETV4, EDA2R, NT5E, SH2D1B, GIMAP4, SGMS2, CST1, SYTL3, SELL, RBMS2, CMTM3, ESM1, BCAR1, HBE1, NRG1, SNAPC1, TRABD2A, NRIP3, RPL9, HSD17B14, STOM, HMG20A, ITPR1, PTPRG, CCNE1, APAF1, WSCD1, CCNT2, CST2, PAK1, PUDP, BCL2A1, DPP7, ANXA5, GNGT2, MTARC2, RAB39A, MPP4, LAMC1, ZCCHC3, CACNG7, NUDT19, MAPKAPK3, DENND3, PRKAG2, SRC, CCND1, PPM1F, SCRN1, ITGB4, EPHA4, FMN1, SYT1, GAB2, VGLL4, MGARP, SLC39A8, PHEX, C11orf71, MGAT4A, SHROOM3, FUCA2, TRMT2B, POLR3G, HPSE, GIMAP2, MME, TPK1, PEPD, TFEC, SLC35F2, CSTA, MSX1, PLS3, OR51B4, SAMD9, ABLIM3, CASP1, UPP1, RTL8B, GPHN, BCL6B, RGS4, NUDT8, EPS8L2, IL33R, COL4A6, PLOD2, TM7SF3, PLCB1, LAMB1, TMEM200C, PRKACB, RNASE1, HHIP, SYNE3, ARHGAP18, FKBP1A, TCEAL9, AP1G2, ZC3HAV1L, CAPRIN2, SPOCK1, BMAL2, ECSCR, FERMT3, GRIN2D, CD93, TM4SF1, TSC22D3, CYP2R1, ASS1, PDGFB, SCN8A, PHACTR2, PRXL2A, DGLUCY, MMRN2, RRM2B, PNMA2, CPED1, TP53I3, PGAP2, SOCS3, EGFL7, CD34, ESYT2, PKIA, CROT, CCRL2, MMP1, PTPRB, SINHCAF, GNG11, APOBEC3C, ALG8, LPIN1, TRNT1, RPP25, RPS27L, ANKRD1, DGAT2, TNFRSF10D, ENG, PEAK1, CELSR3, HLA-DRB1, RPS19, TRAF3IP2, RARG, FADS2, TGM2, VEPH1, HYAL2, NFATC2, WDFY3, NFE2L3, PDIA5, E2F8, NLRP3, CKAP4, ABCC1, SLC38A6, GSDME, S1PR1, IKBIP, H1-0, CYP27C1, GPRASP3, TMEM216, POGLUT3, CASP8, TBC1D2B, TRAPPC9, MAGEA12, SYNPO, AMIGO2, CRIP1, NEMP2, MLH3, PRPS1, IL13RA1, HTRA3, SCAMP5, NMI, ICAM2, P3H2, FBXO17, LRRC8D, BEX3, ARHGDIB, SLC22A5, PAPPA, MEF2A, FES, RSPRY1, MECOM, LAMB3, MYEOV, UACA, GASK1B, ANKRD28, SRPX, METTL27, TM4SF18, ANGPTL4, PTCHD4, GALNT6, GRB14, ST3GAL1, ACAA2, ZNF521, C2CD5, ZC3H15, GOLT1B, PLCB4, TAOK3, PNP, THEM4, ASAP1, TLE3, PCDH1, QSOX1, CPNE8, KLHL42, EFEMP1, LRIF1, VAMP5, OSBPL3, SPACDR, YY2, MCAM, TECPR1, EZH2, PHKA1, ARHGAP31, NAGLU, CD53, CHST11, NUBPL, PPFIBP1, YAF2, CMIP, PLXNA2, CMBL, ZEB2, HHEX, ZSWIM6, NLGN1, EEA1, DUS4L, CCDC88C, LCE2A, SVIP, FDXR, ORAI2, CAPN2, THBD, GGT5, ZNF175, RPH3AL, PTX3, SPRY2, CMTM7, FHOD1, CFAP418, ZFAND2A, PDE4B, BCKDHA, F2R, ACVRL1, CD70, ALKBH8, FXYD5, CFAP20DC, P2RY2, LIN28B, TSPAN12, TNFSF9, SLX4IP, CAVIN2, SNX19, FASTK, FAABTP, TNS1, PSMD10, CGNL1, S100A2, TPM2, INHBA, SRXN1, FBN2, FANCF, PHLDA3, LMBR1, STEAP1, NAV3, SYT9, DNAJC22, PRKCH, SLFN5, LPCAT4, CARD16, COA1, TRIM6, IL31RA, ITGB3, CUL4A, RAP2B, SEMA6B, CD163L1, PRICKLE3, SERPIND1, MAEA, SEMA3A, ADTRP, SPTLC3, AOX1, SASH1, EVI2B, PRKCE, MCM6, DPY19L1, TNFRSF14, UCHL1, ARPC1B, PALMD, PRAME, EPM2AIP1, PLAC1, PDGFA, KSR1, ABCC4, CBX2, DNAJC10, ASCC3, PRSS23, USP40, CEND1, NOL3, L3HYPDH, CMTM6, CHIC1, CC2D2A, GET1, NR2F2, HES7, ADGRL4, TSPAN15, FAM222A, HLA-DRA, IDUA, ITPR2, ADARB1, NQO1, NDRG4, TNS3, TRNP1, SESN1, MSRB3, TBX18, SH3RF3, PROS1, SNAI1, ALCAM, URB1, CHD9, GCKR, ZNF518B, SIRPB2, PRTFDC1, ABLIM1, HIPK2, ABCG2, C20orf96, RAB34, MEF2C, CCDC71L, ACCS, FAM133A, SHANK3, DUSP6, CCDC80, OAF, ABTB2, IGFBP7, PTGER4, HMGA2, APLN, NCKAP1L, HSPG2, PCID2, CD33, DHRS9, FRMD6, SDSL, TINAGL1, SDCBP, NRCAM, PTPRN2, RIN2, ERG, TCAF1, EDN1, SLC7A11, C8orf48, CDH5, PHF14, BAG2, GLS, CATSPER1, BPGM, ARHGAP24, DYRK4, AEN, DPYSL2, NOTCH1, ECE1, CITED4, ZMAT3, SHANK1, SERPINE1, ITGA4, SAMSN1, BMPR2, ARL4A, SLC9D1, CYFIP2, MSANTD4, MGAT2, WLS, PREX1, ENO3, IFI16, MTSS1, ESAM, ATP1B1, SLIT2, FGF5, RINL, PMP22, CASD1, NAP1L5, PLAUR, SRGAP1, EPHB2, SIM1, NOM1, IGF2BP3, TRIM5, EVI2A, NOVA2, FRMD4B, LMCD1, PGM2, SMAGP, FAM43A, TMEM35A, RASSF3, RHOJ, TGFBI, ICOSLG, BBC3, SLC26A2, SLITRK1, RGS2, MYO1D, CD74, EBI3, ALDH3A2, LPXN, ADA, CCDC68, COL17A1, ALS2CL, IL18, ADRB2, CD59, CASP4, NRP2, HSPB1, MGST2, LRIG3, KRT8, EFHC1, CFAP68, ARMCX5, LXN, C1GALT1C1, OSBPL10, SPR
Column: pbio.3000557.s016.xlsx-Fig_3B_VENN_genes-Unnamed_11
Caption: *P < 0.05, **P < 0.01, ***P < 0.001, ****P < 0.0001. See also **S3 Fig**  Data underlying Fig 3B, 3C, 3D, 3E, 3G and S4A, S4B, S4C, S4F Fig.(XLSX)  Click here for additional data file

Genes (213): AGPAT5, RPSA, GOT2, TPCN1, ELAVL2, SGCE, ZFTA, XYLB, DIAPH2, HSPBAP1, TRMT10C, NIP7, DET1, KLF10, NR3C2, TMEM168, FJX1, SLC35G2, TMPRSS15, SLC6A15, IFT56, BABAM2, SH3BGRL, PLXND1, AHRR, EDEM2, STOML1, GRB10, NAV2, UGGT2, NXPE3, MRPL15, ABI2, SLC41A2, GLIPR1, ESF1, LRRC8C, B4GALT6, ALDH1A1, STEAP3, GLUD1, MT1E, DOCK10, FABP5, FGF2, FAM171B, RHEB, RASA3, C14orf93, TNNT1, MYL6B, NIT2, FGFRL1, MDFIC, C6orf120, SLC9B2, PGGHG, HMGN5, RPGRIP1L, WDR5B, DRAM1, MGLL, MMP16, MANSC1, PRKD1, RGS20, SLC45A3, CCN2, SMIM30, CHPF2, KIF16B, NFKBIA, TLR3, UAP1, DIPK1B, NPAS2, MT2A, ABRAXAS1, ZNF804A, SIK1, PDCD6, CXCL8, LYAR, CADPS2, TMCO6, LTBP2, SNCA, PAWR, TNFAIP3, MAGED1, SCRIB, MYC, MYOF, KRTAP2-3, APBB2, SRGN, PTK2, NFKBIZ, RPL24, PDIA4, TMSB15A, GTF2E1, ID1, TNFRSF11A, COPS6, RGS12, RIMKLB, BBS4, SESN2, PEG10, HSF1, DZIP3, NUDT7, MT1X, UBE2E2, MYLK, FAM167A, TTC5, TIPE3, KLF7, TSKU, SDHA, PIGM, TUBB3, MCTP1, TAPBPL, PLA2G4A, ANKRD13B, CHCHD7, ZNF766, TNFRSF10B, PITX1, ARHGAP39, MGST1, COG5, GNPDA2, ATP5ME, ELK3, CRLS1, LDHB, KHDRBS3, ALX1, SPG7, CCDC91, SMURF2, APOBEC3B, PKM, KIF21A, CCDC90B, LIAS, ABRACL, SNX5, CMAS, TNRC18, TMEM39A, CCNYL1, AGK, COL18A1, PFDN1, LRRCC1, PON2, BZW2, KCNQ5, TIGD2, ANKRD11, GPR161, TASP1, SLC7A2, SMAD3, BCAT1, FIG4, QTRT2, GALNT7, TSPAN31, TRIM47, ZCCHC2, PLAG1, CEP170, STC1, PTMA, THNSL1, DUSP12, STEAP1B, NTM, ABCB1, UBP1, PAAF1, LARS2, CD68, TMEM231, NTPCR, NICOL1, TLCD1, NME4, CHD1L, SLC25A13, EFNA5, PIGG, TMED3, FAM171A1, CD47, TACC3, CD82, PRMT2IP, LOX, PRKAR2B, MSRA, SOX4, MCC, EEF1AKMT3, IRAK2, ATF5, TSPAN3
Column: pbio.3000557.s016.xlsx-Fig_3B_VENN_genes-Unnamed_13
Caption: *P < 0.05, **P < 0.01, ***P < 0.001, ****P < 0.0001. See also **S3 Fig**  Data underlying Fig 3B, 3C, 3D, 3E, 3G and S4A, S4B, S4C, S4F Fig.(XLSX)  Click here for additional data file

Genes (214): NUB1, TOP2A, TMEM43, DDX52, ASAP2, ARAP3, GAA, RAB4A, MTHFD1L, RIN1, ARL6IP5, SLX9, CHURC1, C5orf24, TBC1D2, FOXN2, SERPINB1, GRAMD4, THBS1, NSMCE3, ITGA3, ANTXR1, GALNT1, IER5, S100A3, SLC12A2, LATS2, CUL4B, PGF, ZDHHC13, FAM111A, TLR4, ITGB5, KLF13, CITED2, SLC12A6, FAM110A, DIS3L, SAPCD2, BACH1, KLHL29, PTPN14, PODXL, E2F6, PTTG1IP, VRK2, ZNF185, GLI3, GNL3L, HOXC6, GLCE, GXYLT1, STING1, TEP1, ACP1, JUP, CARD6, COQ8B, HOXC9, RAB30, DICER1, DOCK6, UPF3B, SCML2, CEP112, CEP128, UBXN4, SPRY4, HEATR1, FKBP9, HOXC8, KRT80, CHST7, RESF1, RBMS3, PLAGL1, LGALS8, SIAE, PRAG1, DPP4, TMX4, ZXDB, STK38L, EXT2, STMN3, FGD4, GIT1, OXSM, ZNF488, ENDOD1, SSH2, SLC9A1, BST1, ANGEL1, HYAL3, DYNLT3, EHD1, CD9, PKP3, F8A1, PARVA, ARL6IP1, GAS2L3, C1orf198, SRSF8, ADM, ANKRD33B, TBC1D8, BLVRB, SOX13, GRK5, PPCS, HOXD8, LYL1, GPD1L, FZD4, PDE2A, CRIM1, FKBP14, RTN4IP1, GSTK1, GFPT2, FAM217B, ACSL5, VAT1L, MPHOSPH6, ROBO4, EFHD2, SLC6A6, STARD8, KIF20A, COL6A1, TGDS, JUN, ITPK1, LTB4R, TPP1, RP2, PARP6, TRIML2, THUMPD2, TSPYL4, BTD, TSPAN9, FADD, TRIM68, SLCO1B3, PPP1R3C, HOXC4, CTBS, FGF1, TDP1, CNTRL, RRAGB, ANXA4, ACER3, DTX3, RRM2, NEK9, ITGA6, CLMB, SNX29, PRKX, ZFP36L2, ITSN1, MAMDC4, LYRM7, BTBD10, LAMC2, COL4A5, SURF1, TMCO4, R3HDM1, DAP, HTATIP2, TCEAL4, LTN1, KLF2, RPS6KA3, NBDY, INPP4B, SH3KBP1, PPM1D, TJP1, EFCAB11, SYNM, TIMP1, ZFHX3, DGKA, AHNAK, CCDC85C, DARS1, IGFBP4, APP, HRH1, CRBN, PRMT3, ZFP36L1, EMC10, PLSCR4, EMP2, TIMP3, PRRG1, RCAN1, CLIC3, NECTIN1, RNF135, SLC12A7, HYLS1, INTS2, PM20D2, CSRNP1, MN1, GALNT2
Column: pbio.3000557.s016.xlsx-Fig_3B_VENN_genes-Unnamed_15
Caption: *P < 0.05, **P < 0.01, ***P < 0.001, ****P < 0.0001. See also **S3 Fig**  Data underlying Fig 3B, 3C, 3D, 3E, 3G and S4A, S4B, S4C, S4F Fig.(XLSX)  Click here for additional data file

Genes (797): CDKN2A, TRIM7, QPCTL, BID, NFKB2, TMEM8B, ABCD1, ZSCAN29, FOXD1, KIF3C, TRIM59, NDST2, TERT, PI4K2A, TCF19, PTPN13, KLHDC3, TBX3, NGF, SDF2L1, SYNGAP1, ABHD8, NMNAT1, ASIC1, RAB36, MOB3C, DDAH2, TFAP2A, MB21D2, GLRB, NIPSNAP3A, CNNM4, RAB11FIP1, SPARC, B4GALT4, EIF4EBP2, CUTA, IFI27, SAMHD1, PPP1R2, EFEMP2, TMEM62, ZNF318, SLC6A8, DHRS1, DCDC2, ITM2C, PTGR1, TRIM39, TWIST1, C6orf62, FUCA1, SERGEF, CDCP1, DUSP16, IL11, CLGN, RNASEH2B, NFKBIL1, CALHM2, C6orf89, PCYT2, STAP2, CC2D1A, ELOVL2, GMNN, TLN2, FBXL16, KLC2, NRARP, NID1, IL32, MIER3, KIF24, CCDC134, MRPL14, ADORA2B, STOML2, ULK2, RAB40B, MTSS2, IFI27L1, CHFR, PDK2, FARP1, LIFR, POLR1E, PJA1, PMM1, MPP7, REEP2, DGCR6L, MAPK3, PGPEP1, BAHCC1, DENND2A, GLDC, PPP1R11, ZBTB12, HAT1, COL12A1, GOLGA7, TAGLN, TM7SF2, TAPBP, DHCR24, CLIC1, NF2, EIF5A2, RGP1, FHL1, NDC80, PIK3CD, CMC4, LHPP, KCTD11, SPINK6, LGALS3BP, AK4, NLGN2, SLF2, SPHK1, CUL7, KLF4, PKP4, GNE, DCTN3, MATN2, TWIST2, MDC1, TSPAN33, NRSN2, ZSCAN9, ADGRG6, HLA-C, RANBP9, TANC2, AK5, ARHGEF4, SCARA3, SNRPC, MASTL, KLHDC8B, MRC2, LAYN, ARL4D, TIRAP, ANXA6, TRIM26, EMILIN2, PXMP4, CPLANE1, COL6A2, CHPF, ZBTB9, LSM2, HACD1, SLC2A6, RING1, CAP2, HOXB9, TAF5, ATP6V1E1, PTK7, SGSM3, RPS4Y1, FANCE, CARD10, RUBCN, HMGCS1, MSMO1, FILIP1L, DSG2, WRNIP1, VPS52, SOX9, PAK3, TPBG, ZBTB22, LIMS2, FXR2, MYL9, FAT1, KIF7, PRR3, GATA2, GSTT1, SPG11, ADAMTS12, C6orf47, SPRED2, MLPH, SLC25A42, PPP2R5D, TENT5B, NECAB3, CTSH, ZNF514, RBPMS2, RAD54L, ROBO1, CCDC28B, MAP6D1, PRAF2, SFMBT1, GRAMD2B, PER1, TFDP2, HLA-A, FDFT1, WTIP, SCARF2, SLC1A4, GMDS, FZD2, CENPH, EHMT2, GKAP1, C6orf132, RELB, ISG15, TBC1D10A, OBSL1, MTAP, SYDE1, ROGDI, DDR1, TJAP1, MARK4, INPP5J, BNC1, CDC14B, TP53I11, SMCHD1, ZNF395, OSMR, PANK3, MPDZ, HAND2, TTBK2, ZNF724, SLC25A20, LIF, SPIN1, FAM219A, HES4, PIERCE1, WDR46, HELZ2, LRATD2, AARS2, DSEL, NFX1, SAT2, PSIP1, PIK3R2, SLC30A4, PIGX, SMIM29, BTN2A2, TAP1, TP53BP1, DNM1, ISCA1, PABPC1L, CARMIL1, FBLN2, MMUT, PELI3, FZD1, GOLM2, OCLN, OTUD1, ACAT2, SERINC5, MESP1, WNT7B, ARID5A, C1orf21, METRNL, ERBIN, ILRUN, CD24, MAGEA6, CDC37L1, ZNF32, SLC25A4, FRAT2, SLC26A11, TPD52, TP53, FAM174A, CCHCR1, JUND, ETNK2, FOXG1, TOPORS, SNTA1, DDX39B, ZNF217, ABCC10, PLXNA3, GYPC, RHOD, PFDN6, XPO5, PNRC1, UBR2, LDLR, LZTS3, MYORG, TRPV2, BEX1, RAB26, APBB1IP, MFAP2, SIGMAR1, MMP14, B3GNT5, CNIH2, ZFAND2B, SNAP29, IRS1, TRIM2, PARP8, KLC4, SPNS2, APOL1, TAF8, MATN3, A4GALT, ZNF544, SORT1, LAGE3, GPANK1, LHFPL2, ZNF91, TUBB, PERP, ARID5B, ZNF624, WNK4, IFNGR1, IFIT5, BTN2A1, ARL15, DYRK1B, DNAJC6, BICC1, RBPMS, SMAP2, AUNIP, STAMBP, PSG4, USP54, ERAP2, FRMD3, SLC35B3, BEND7, RPP25L, NME3, UAP1L1, GABRQ, MCUR1, ABHD3, MRPS10, NEDD4L, GJC1, SELENOM, GRHPR, AMOT, APBB1, CHRDL1, ZNF675, FAM169A, ACSF2, TNFRSF21, DCAF12, TMEM63B, ATPAF1, SLC39A6, YIPF3, RNF157, CDC5L, NKX3-1, DNER, SLC37A4, EFNA1, PRRC2A, B4GALT1, NEDD9, TIPARP, PRDX2, TAF11, TPMT, HMOX1, AFG2B, NINJ1, FAM20C, CCND3, TMEM14C, RRP36, POMK, NRN1, HAGH, TMEM222, NOG, PLEKHO1, RMI1, SAMD5, SLC15A3, DEK, MEA1, SERF2, ACSS3, ELL2, CTSF, SLC25A1, TYSND1, TRIM58, ZNF700, MICB, KIFC1, ZBTB4, KLHL22, KCNK6, ZBTB5, CUL9, SOWAHC, L3MBTL2, OCEL1, ASB13, SQSTM1, SREBF2, ENHO, CKB, ZNF580, KDM1B, ANKRD13A, FAM76A, DHTKD1, MBOAT2, PPP2R3A, POLB, SLC25A10, FN3K, FOXO4, GRAMD1B, DKK3, LDLRAP1, TNC, PTGFRN, DHRS11, CEMIP2, TTC38, MPV17L2, GCAT, TTC32, NRM, PRICKLE1, F3, TJP2, LEMD2, DLG5, PXMP2, ABHD6, GTPBP2, IL15RA, NR2F6, ATP11B, MAST3, ZDHHC12, TMEM9, C3orf18, VEGFA, CTDSPL, SSX2IP, HGSNAT, SEMA7A, ECHDC2, RIPK1, RASAL3, HDAC10, TDP2, PLPPR2, CD274, MELK, UBXN7, PPP1R18, DNAJC15, SRF, PDLIM4, CADM4, SLC25A29, HMGN4, ETS2, JMY, ZNF354A, GBA2, HMGCR, BMPR1A, PSMG4, DCAF10, SLC35B2, TUBB2A, ITPKB, TDRD7, ASAH1, SOCS6, SMARCA4, LRRC8E, MYO18A, ABTB1, AHDC1, EEIG1, HSD3B7, GREM1, UBAP2, WWC1, OPHN1, TOX2, PCK2, PPIP5K1, MARCHF1, SYT14, BLTP3A, HTRA1, PXDN, PDCD4, ARVCF, SMAD1, SH3BP1, BAIAP2, RFXAP, TMEM63A, SMIM19, CPT1C, LIN7B, PRKACA, PARD6G, ATP5IF1, DNPH1, RNF8, SFRP1, DOLPP1, CHMP5, OXCT1, DVL3, FBXW4, CHRNB1, DNAJB5, TMOD2, SOX17, MAP1LC3A, PRMT6, PHGDH, HLA-B, ACADS, PPP1R3B, CNPY3, DSP, MICAL3, PCDHGC3, ZNF184, MACF1, ESCO2, SYCE2, TUBGCP4, MXRA7, CILK1, TUFT1, NEXN, NOL7, UBQLN1, LITAF, NIPAL3, CDKN2B, ADGRE5, HOXB3, SIDT2, C21orf91, XKR8, LIMCH1, PALLD, SNX18, IL1RAP, LIMA1, FAM50B, PPP6R2, ZNF827, SNAI2, TRHDE, ATAT1, GPAT4, LAPTM4B, SIM2, WDR24, RPS6KA1, WDSUB1, STARD10, ELOVL6, PDLIM1, PLEKHA2, LOXL1, HDHD3, CDIP1, SLC2A8, IER3, HSBP1L1, CXADR, PIANP, MRPS18A, KIRREL3, EMB, PRSS12, PLIN2, SH2D5, MAN1A1, THEMIS2, PPARD, AGPAT1, PDPN, TOM1, TESK1, FRMD5, UBAP1, KIF13A, ZCCHC24, CENPQ, MALT1, SNX25, SEMA5A, SDC2, NDUFB6, DHX16, DDX3Y, IFIT2, ABCD3, SLC16A2, MICA, MAD2L1BP, MYBL2, RNF182, MAPK14, BDH1, PPT2, ITGB8, FNDC10, PAGE5, IFITM1, PHF1, SLC7A5, ZNF76, GNB4, MYBL1, AVPI1, ANO8, GALT, GABBR1, ZKSCAN8, MAPK12, POMT1, CEP78, FBXW9, MRPL2, IFIT3, SUSD5, SNX30, SECISBP2L, GTPBP1, IGFLR1, DHX58, ZER1, SERPINE2, INAFM1, FAM171A2, BAK1, BLVRA, TMEM87A, HINT2, ZNF655, SLC44A2, IL1B, WDR76, PEX39, SLC35F3, STK38, SETD6, SMARCA2, ABCF1, PID1, DEPDC7, RIGI, AGTPBP1, DSCC1, MTFP1, MFSD6, PAX9, HERC5, CDH4, GNL1, BRPF3, ZHX3, C1QL1, VPS39, MMP24OS, FUZ, GAS6, VARS2, MPP2, APEH, PLEKHG3, PIM2, ZNF532, DHX32, ZNF414, PALM, WNT5B, CSNK2B, TNK2, DBNDD1, CHST3, ARHGEF19, TEAD3, PHF10, ZNF771, TMEM132A, TFPI2, GREB1L, BAG6, CLDN11, RTF1, SMOC1, APTX, ADAMTSL1, HEXD, BAMBI, MAP3K1, FBN1, SLC2A1, KCTD17, ENO2, DHFR, OPTN, HOXB2, LURAP1L, SESTD1, DAXX, TULP3, MTMR3, PIK3CA, OASL, GMPR, TMEM80, JMJD8, SGPL1, CDYL, RPS6KA2, PIM1, IGSF3, TES, ZNF653, HRCT1, IGSF8, MMP15, HOXB4, PLEK2, NSD1, ATP13A3, FOXJ2, MOK, FOXP4, ALKBH5, JARID2, SMU1, NEU1, HLA-F, SELENOO, ARSA, STXBP2, EPB41L3, CRAT, TPST2, FAM8A1, MYH9, IFIT1, NR2C2AP, AP2M1, CNN2, H2AC6, C22orf39, GRK6, BAG1, NFKBIE, HOOK3, C6orf136, MFN1
Column: pbio.3000557.s016.xlsx-Fig_3B_VENN_genes-Unnamed_18
Caption: *P < 0.05, **P < 0.01, ***P < 0.001, ****P < 0.0001. See also **S3 Fig**  Data underlying Fig 3B, 3C, 3D, 3E, 3G and S4A, S4B, S4C, S4F Fig.(XLSX)  Click here for additional data file

Paper: PMC6927666 (part 2 of 3)
